Paper: PMC11662665
Gene lists read by software from the paper's tables and supplementary files (Rummagene). Names were converted to human gene symbols, whatever the organism studied; row order is not kept.

Column: gkae1076_supplemental_file.pdf-0-Unnamed_2
Genes (7): STK3 CAMK2B SRPK1 CHEK2 CAMK2D CHEK1 CAMK2G

Column: gkae1076_supplemental_file.pdf-2-Unnamed_0
Genes (6): PRKAA1 CHEK2 RPS6KA1 CHEK1 CAMK2G CAMK2B

Column: gkae1076_supplemental_file.pdf-2-PRKAA1_1
Genes (7): STK3 RPS6KB1 CHEK1 CAMK2G CAMK2B CAMK2D CHEK2
